Paper: PMC13633030
Gene lists read by software from the paper's tables and supplementary files (Rummagene). Names were converted to human gene symbols, whatever the organism studied; row order is not kept.

Column: medi-105-e50938-s004.docx-0-Table_S3_Characteristics_of_the_genetic_IVs_used_in_forward_UVMR_analysis_between_Never_eat_eggs_dairy_wheat_sugar_I_eat_all_of_the_above_and_renal_failure_4
Genes (16): ARID4A, AURKB, C17orf58, CCND3, FGF21, GALNT2, GATAD2A, GIP, IFT88, MADD, MAPK3, MYT1, SLC39A8, TCF7L2, TRMT10C, TTLL11
